Paper: PMC13606065
Source: Rummagene, which extracts columns of genes from supplementary tables. Genes are given as human symbols even where the study used another organism, and not in the table's order.

Column: v1.xml-Table_1-SampleName; v1.xml-Table_2-SampleName
Genes (7): GPANK1, PRB3, WHR1, CLIC1, C6orf47, BAG6, MSH5
